Paper: PMC4600657
Source: Rummagene, which extracts columns of genes from supplementary tables. Genes are given as human symbols even where the study used another organism, and not in the table's order.

Column: v1.xml-Table_2-Unnamed_2
Genes (26): ARSG, ZEB2, CPT1A, DAAM2, FLT3, ABHD5, SLC4A10, F5, MAPK14, APAF1, IL1B, FCAR, CLEC4E, BIRC3, SLC26A8, VCAN, AGFG1, PRF1, KLRB1, RNF175, MYC, RELL1, TPST1, LTB, SLC22A15, SLC37A3
